Paper: PMC6032801
Gene lists read by software from the paper's tables and supplementary files (Rummagene). Names were converted to human gene symbols, whatever the organism studied; row order is not kept.

Column: 12881_2018_624_MOESM2_ESM.xls-ST4-Table_S4_Assocation_of_circadian_genes_with_blood_pressure_dipping_night-to-day_blood_pressure_ratio_in_GENRES
Caption: and BP dipping data of all study subjects were analyzed using IBM SPSS Statistics **2**  Table S1. Covariates used for calculation of night-to-day blood pressure ratio residuals in GENRES. Table S2. Meta-analysis of blood pressure dipping (night-to-day blood pressure ratio) in all three studies (n = 567). Table S3. Association of SNPs of circadian genes with blood pressure dipping (night-to-day blood pressure ratio) in GENRES. Table S4. Association of circadian genes with blood pressure dipping (night-to-day blood pressure ratio) in GENRES. Table S5. Replication of SNPs previously associated with blood pressure dipping in GENRES. Table S6. Functional analysis of the lead SNPs associated with blood pressure dipping (night-to-day blood pressure ratio) in GENRES GWAS. Table S7. Association of the top blood pressure dipping SNPs with selected UK Biobank GWAS phenotypes. (XLS 167 kb)
Genes (24): BHLHE40, BHLHE41, BMAL1, BMAL2, BTRC, CLOCK, CRY1, CRY2, CSNK1D, CSNK1E, CUL1, FBXL3, FBXW11, NPAS2, NR1D1, NR1D2, PER1, PER2, PER3, RBX1, RORA, RORB, RORC, SKP1

Column: 12881_2018_624_MOESM2_ESM.xls-ST5-Unnamed_1
Genes (10): BMAL1, MIA, MRAS, NPAS2, PCSK9, PER2, RORA, RORB, SMG6, ZC3HC1

Column: 12881_2018_624_MOESM2_ESM.xls-ST6-Unnamed_7
Genes (6): BCL11B, ERAP2, GPR65, KCNS3, SNX30, STPG2
